Paper: PMC8369001 (part 1 of 2)
Gene lists read by software from the paper's tables and supplementary files (Rummagene). Names were converted to human gene symbols, whatever the organism studied; row order is not kept.

Column: mmc2.xlsx-3_TSG_and_OG_List-Unnamed_3
Caption: Supplementary data 2
Genes (164): ILK, NOTCH2, AXIN1, CDK4, BMPR1A, CDH1, MYCN, ALK, BRCA1, SDHA, RBL2, ASXL1, KDR, BCL11B, MDM2, BRD4, RB1, LCK, GLI1, DDIT3, AKT3, JAK1, AKT1, RARA, IL6ST, PRKDC, ERCC2, BAX, PIK3CA, ERG, POU2AF1, SUFU, DDX6, NBN, CDC73, CREB3L2, CCND1, POU5F1, BMPR1B, PRDM16, AKT2, TCL1A, MYC, ABL1, ARNT, HIPK2, FGFR1, NRAS, HOXA11, GABPB2, CCNE1, ROS1, SOX6, FAS, FH, SDHD, SDHC, TET1, APC, BCL2, ATM, EXT2, RECQL4, CDK2, SMAD3, XPC, CTNNB1, BRCA2, RAF1, PSIP1, BCL6, MITF, CCND2, AXIN2, HNRNPA2B1, KRAS, FANCA, DDB2, ERCC1, STK11, MLH1, TSC1, BCL9, MLLT10, MSH2, GABPA, CHEK2, KMT2A, CREBBP, WT1, TNFAIP3, AFF3, MUTYH, RAP1GDS1, MSH6, CHEK1, SOX2, ELK4, NOTCH1, CD79B, PTEN, INPP4B, BRAF, CDK6, FGFR2, CDKN2A, ATR, SUZ12, DCC, AFF4, CD79A, SMAD2, NF2, SMO, JAK3, ERBB2, DDX5, CDKN1B, HIP1, EGFR, GABPB1, BCL11A, JUN, BIRC3, EXT1, XPA, TGFBR2, PIM1, VHL, SHH, AURKA, FBXW7, PAX5, TGFBR1, TP53, RARG, SMAD4, PBX1, BLM, SDHB, PTCH1, EWSR1, NF1, RARB, FNDC3A, CARD11, CRTC1, BMPR2, FCGR2B, FOS, FOXO1, TAL1, TSC2, MEN1, MECOM, FGFR3, JAK2, WRN, FLT3, WNT1, CIC, CTNNA1, HRAS, WNT5A

Column: mmc2.xlsx-6_SL_pairs_from_literature-Supplementary_Table_6_Synthetic_Lethal_pairs_from_the_literature
Caption: Supplementary data 2
Genes (25): ME2, BRCA2, BRAF, CKMT1B, MYC, BCL2, NOLC1, SMARCA2, RB1, BCL2L1, ATR, LOX, EGFR, NLK, ENO1, ARID1A, CKMT1A, CHD1, ME3, PIP4K2A, CDK1, BUD31, PIP4K2B, KRAS, BRCA1

Column: mmc2.xlsx-6_SL_pairs_from_literature-Unnamed_1
Caption: Supplementary data 2
Genes (21): ARID1B, ME3, MYC, XPO1, ERG, U2AF1, PIM1, TSC2, KRAS, FEN1, IDH1, SF3B1, IDH2, ENO2, CHEK1, SMARCA4, TP53, SMAD4, NRAS, NUAK1, PTEN

Column: mmc2.xlsx-11_TSgenes_druggable_ME_pairs-Unnamed_1; mmc2.xlsx-12_TS_druggable_expr_coind_test-Unnamed_1; mmc2.xlsx-15_cells_dependency_test-Supplementary_table_15_Cell_lines_dependency_enrichment_test
Caption: Supplementary data 2
Genes (54): RBL2, TSC1, MLH1, RECQL4, DCC, ATM, CDKN2A, PTEN, BCL2, SMAD3, ERCC2, XPA, FAS, CDH1, FANCA, NF2, TP53, CDKN1B, CTNNA1, MEN1, FH, ERCC1, SDHC, BMPR1A, APC, SDHB, CHEK2, TGFBR2, MSH6, WNT5A, BLM, CDC73, MSH2, MUTYH, SMAD4, EXT2, SDHA, PTCH1, NF1, VHL, WT1, WRN, TGFBR1, BRCA1, BMPR2, CHEK1, XPC, SDHD, CTNNB1, DDB2, TNFAIP3, AXIN2, SMAD2, SUFU

Column: mmc2.xlsx-11_TSgenes_druggable_ME_pairs-Unnamed_2; mmc2.xlsx-12_TS_druggable_expr_coind_test-Unnamed_2
Caption: Supplementary data 2
Genes (1979): NDUFV3, NDUFA8, PSMC5, PLA2G6, SERPINC1, SIGMAR1, ATP6V1A, MYLK, TXN, CDK1, AKR1C3, EEF1A1, EIF2AK2, TIMP3, OXCT2, ECE1, ST3GAL5, DGAT1, REN, HSP90B1, F2RL2, UCK2, GLRX, ELSPBP1, GNLY, RNASE3, KRT12, CYP2A6, ALKBH2, HEXB, PHOSPHO1, CALCRL, KCNJ10, MAN2A1, PGR, CAD, CDK5R1, PSMC3IP, AMPD1, B4GALT3, RABGGTA, TUBD1, RAMP3, SIRT6, GAA, ADCY1, DDAH1, HSPG2, KCNT1, SERPIND1, TUBA1C, CHIT1, PLA2G4A, ACTA1, KCNJ11, DHRS4L2, UGT1A8, ACADM, PRKAR2A, PSMC4, GPR88, SLC25A20, IL4I1, PPARA, FXYD2, LEPR, GGPS1, CBL, ALAS1, OAZ2, PRKD1, HMOX1, RPL13A, PDE1B, CDA, HSPA8, SPINK6, TRAPPC6B, SCGB3A1, CDC42, TMCO6, GCAT, GABRP, TNFRSF10B, CD1A, EXTL2, KRT6A, PNPO, TACSTD2, GSTM5, BACE1, CSNK2A2, PTK2B, KCNK12, TACR1, FGFR2, BCAT2, GALE, CACNA1S, CD1D, STMN1, DPP4, UPP2, PSMD13, MUC2, CATSPER4, SLC5A6, ADORA2B, LPAR1, SPHK2, HSD17B3, CSF1, MYB, FCGR2B, ITPR1, AVPR1B, TARS2, CSF2, RYR2, ITPKC, GALR3, APOA4, CYP2E1, ALDOB, VAMP2, ARID5B, SLC31A1, TFPI, PSME2, ADAM10, SAR1B, TRPV3, PADI2, PFAS, PARP3, SHMT2, EDN1, CCR5, CA9, PPT1, MST1R, LDHAL6B, GSTM2, KCNH8, PIK3CD, OPRM1, GPR55, MAP2K6, GPD1, HK2, CTSE, TPH2, IFNA1, FCGR3B, ACACA, NDUFS3, IPO11, FPR1, ALKBH3, NDUFA3, SCN1A, PLCG2, CLK3, FPR2, MOB3B, PGGT1B, LIPE, CHRNA1, GSTM1, FPGS, RAB5A, TUSC2, SERPINF1, SLC12A4, TRPM6, TOMM40, ZACN, PSMC6, NR1H4, NTRK1, BCR, IDE, PIPOX, MAPK11, SNX3, MSRA, CEACAM3, GRIA4, PTH, NPEPPS, KDM1A, SAA1, METAP2, IL17B, KAT5, PRKG1, CDK9, GPX3, CD74, GSTT2, GOT1, SSTR3, EPCAM, SLC16A7, NFE2L2, AMD1, SLC1A2, INS, SLC15A4, FARS2, CCR3, HTR3B, NDUFS8, YWHAE, WRAP53, GCLM, SOAT1, APOC1, EPHX2, HIF1A, EPAS1, SLC46A1, FDXR, CUBN, PTAFR, GJE1, NGF, RPTOR, AMT, PYGM, COX7A1, UGCG, COMTD1, PRMT1, PTGER4, NOTCH4, C4B, GLS2, TSPO, TRDMT1, FCGR3A, ERBB3, SAG, EGLN2, PLAU, AVPR1A, LTA4H, IFIT1, CD22, KCNJ14, VDAC1, PPIC, BLVRB, IL1R2, INSRR, MKI67, KCNC3, IRGC, GRIN2C, SRD5A2, CDK4, MMP19, CLEC3B, TEP1, CBR3, GLP2R, DARS2, PSENEN, LAYN, PSMC3, GPX8, TXNRD3, SLC22A16, YEATS4, ACADS, IFNGR2, VIPR1, IYD, GADL1, MMP12, PSMA5, MAPKAPK3, S1PR1, PLA2G2D, TAAR1, PREP, OR52J3, CHAT, NFKB2, MTOR, IMPG2, TUBE1, SERPINB6, RAF1, ALDH18A1, NMT1, RXFP3, GP1BA, HMBS, NTRK2, S100P, COL18A1, P4HA1, DARS1, GLIPR1, HDAC11, KCND3, ADRB2, HAO2, CCR9, AKR1C4, CCN2, CFLAR, CCR1, RXFP4, IL10RB, KLK7, HCN4, SLC7A2, CDK10, NOD2, CLU, RTCB, HSD3B1, ALDH9A1, SLC1A4, PRKAB2, SPR, DBI, AGXT2, ANXA1, AKT3, HCRT, SLC1A7, POLK, ANO1, DHRS11, LRP2, KCNJ1, GJB5, ACVR2B, HS3ST1, SCN5A, MTAP, GJA4, TEK, GAPDHS, MMP17, ACP2, SLC5A7, RPL19, RAMP2, CARTPT, EP300, SDS, HS3ST3A1, KCNN3, MVK, SMPD1, KCNN4, AMY2B, SKP1, KLK3, TLR5, DRD4, GPA33, ACTR2, LDHC, PLEKHA1, ABCA4, CAPN1, NDUFB3, FTL, PSMD12, FCER1A, GPI, IVD, PSME1, MAP3K7, NTF4, CRTC2, TUBG1, FST, EIF4E2, GJB4, PARS2, SLC25A22, MAP4, CYP26A1, ZEB1, CSF2RB, CA10, ATP2A2, CYB5R2, HCN3, MMP1, MUC1, POMC, S100A4, SCN10A, GPR37L1, CNTF, EEA1, CYC1, MCOLN3, LDHA, MTHFR, SLC25A12, GABRD, MCFD2, GUCY1A2, FMO1, ABCA1, ATP2A3, MAT1A, ARPC4, AMHR2, HSD17B4, NDUFA12, DPP8, PTDSS2, SUOX, AKR1A1, LPA, SLC36A2, ACOT13, SLC18A2, ARPC5, CFL1, RIT1, ZBTB4, NR1D1, SLC18A3, SGPP1, PSMA3, LIG3, CDK12, AKT2, NDUFB6, NDUFC2, ITGB7, PLA2G1B, PDC, LDHAL6A, NR1H3, CD248, ACP1, LRRK2, TRPC6, GRIK2, PLEKHA4, TGFB1, GGT1, PARP15, MRTFA, SMPD3, SLCO4C1, MYL6B, ACCS, B3GAT3, GPR35, EPHA7, NDUFA2, PDE8B, ACVR1, HCRTR1, ACKR3, PNP, PANX1, NDST1, TNFRSF10A, TYRO3, CLC, CACNB2, TNK2, GNB1, KCNJ9, OAT, SPTA1, NDUFS2, SLC6A7, LCK, IL11RA, TACR2, CELA1, JUN, MYH7, HIBCH, IL5, ALPL, ATP5F1B, ALPP, KCNMA1, GCGR, HDAC2, PCTP, PDE2A, TNFRSF13C, GABRA6, TUB, GANAB, DIO1, NMBR, CD247, CASP1, SPECC1L, F2, VDAC2, VDR, GANC, MAP2K1, FBP2, CCL8, GRM5, GATA4, SLC22A8, PADI3, KCNA10, LTB4R, TNNI2, SEC14L4, PSMB3, CHRND, IFNG, AGT, GLIPR2, NARS2, SLC19A2, DTYMK, MAS1, AKR1C1, IL24, APOE, NRAS, ABO, MMP14, LGALS2, GRIK3, CSNK1G3, RORC, NQO2, KDM5B, APEX1, REG1A, ANKK1, KLK1, TH, CYP27B1, PPP1R13L, PRKD3, DUSP23, PISD, MBL2, CYP1A1, PPP1CC, IARS1, SDF2, CAPNS1, DMPK, GJD3, PCSK9, KCNA7, PRKCG, POLE4, NDUFB4, ARL5A, SCYL1, TNNI3, AGRP, PRKAR1A, SCGB1A1, SLC7A4, PSMD1, ASPA, STMN4, DGKA, TERT, TAFA5, TRPM7, MGAT1, CATSPER3, ITGB6, TPO, MAPK8, RHOB, ABL2, PFKFB4, DPYD, TCF7L2, ARL5B, ADAM17, ART1, BAD, MMACHC, SLC38A2, PSMB1, FABP6, HPN, DGKD, HLCS, UGT1A9, APAF1, DUT, CYP2D6, PCYT1A, BACE2, CANX, CACNA2D3, CAPN10, PTPN4, UROD, XRCC1, ACACB, ALDH7A1, ADRA2A, SCN3B, CDK3, AXL, TRPV1, CACNA1I, PDE3B, ETS2, SLC15A2, SPTBN1, GRM1, CYB5R4, CEL, FBP1, TRPM5, INSIG2, NDUFA6, HTR2B, RARA, CARS1, PTGIR, NR2C2, ME1, HRH1, SLC22A1, CD274, OAS1, THBS1, CLCNKA, PPIG, GSTP1, HMGCR, HABP4, ACVRL1, CSK, SIRT7, PROM1, TOP2A, S100B, MAPT, APH1B, ITGA1, HDAC3, SLC12A1, PTPRC, S100A1, NLRP1, C1QC, UMPS, SPHK1, CA14, GJD4, SLC22A2, ALDH3A1, SCNN1D, MASP2, KCNH5, HRAS, LPIN1, PPP2CA, NPFFR1, SOD1, SPG7, SLC36A1, ALDH4A1, THNSL1, RPS6KB1, CHRNA10, CEACAM5, CYP1B1, DRD3, ATOX1, ATP1A1, ADRA2C, STAB2, HDAC10, KAT2B, AURKC, NR1H2, AOX1, GPX1, GGCX, TRPV2, LGR5, CCR4, QPCT, ASIC1, CSF3R, SLC22A12, PHYH, MMP27, NPM1, ZAP70, FASTKD3, IL5RA, NAGK, FDFT1, NEK2, SLC23A1, MYCN, PPIH, HLA-DRB1, TCN1, C5AR2, KCNA4, SCN9A, RNASE1, DPEP1, ALDH3B2, MAP2K5, DHRS3, MMP28, LARS1, ALOX15, SULT1C4, SIK3, CMA1, RICTOR, AK8, CNR1, PDE6G, NDUFS6, CD38, HMGCL, NFE2L1, IL1A, FOLR1, SYK, PRKCE, TK1, PROC, SCN11A, NTSR2, FDX1, ITPKA, CDK15, IARS2, GNPDA1, RORA, PARP2, GABBR2, NPR3, RPL37, COX4I1, AQP3, CAMP, GSTO2, NPY4R, PPIA, SGK1, COX8A, UQCRQ, CCR8, CSNK1A1, ITGA2B, MPO, APOC3, ADK, PTPN11, PLA2G2E, PTH1R, ELOVL4, FTH1, NUCLEOLIN, MAPK7, GPT2, MAP2K4, CACNA1G, BHMT, NMUR1, OAZ3, ADM, COX5A, ACYP2, ALDH3B1, HVCN1, RRM1, NDUFV1, BCL2L2, MCAT, TNNT2, XDH, ACTG1, SLC16A3, CSAD, PFN1, LIAS, KDM6B, SLC25A1, LGR4, TPH1, IPO9, SEC14L3, MYD88, SLC22A5, EPN1, PI4K2A, KDM2A, JAK2, SLIT1, BHMT2, NID1, HAL, MGMT, TAS1R2, GCSH, CASP9, AKR1C2, PRG2, AGXT, PHGDH, CD37, GSTO1, SLC6A4, CTSL, SELP, SMYD2, LYZ, HABP2, SFRP5, GPR39, MAPK9, HSD17B7, CA7, PICK1, SLC6A2, SLC6A5, CYP2C19, ANXA11, MTFMT, DRD1, MMP15, DALRD3, GABRR1, AMBP, ARVCF, CRBN, CD86, PC, PYGL, SLC8A1, EPHA2, MMP7, EPRS1, NCOA1, PGLYRP3, UST, TNFRSF8, CBS, GSTM3, CYB5R1, DAPK1, UBC, NME2, MTR, ACY1, IPO4, AQP2, NCOR2, SLC1A3, TUBB3, CCKBR, FCER1G, CRY1, TXNRD2, PDGFRB, TUBA8, TAT, ALDH1L1, MSTN, KCNH6, GABBR1, ACVR1B, DHRS4, AK1, BPHL, ALDH1A3, GRIN3A, AQP5, GLYAT, THRA, UGT3A1, CCR6, MAPKAP1, CELA2A, PPP2R2A, PDF, RPL23A, CDC7, DYRK1A, BLVRA, C5AR1, NRG3, CRYBB1, ACTR3, PDGFD, CAMLG, SLC38A3, KCNK18, NME1, STAT3, RHOA, CTH, NEU2, CD14, CES1, CBLC, MAPK6, PDE7B, MYH14, CYP2C18, FCGR2C, SLC6A1, ADAM28, HDAC4, SULT2A1, MRGPRX1, PSAP, TRAPPC6A, UBR4, HLA-DQA2, SLC25A2, CPD, PSMA6, SZRD1, CD47, KCNQ5, BIRC3, HARS1, MERTK, CLK1, UGT1A4, HTR6, PPIB, FKBP15, FFAR2, MKNK1, RCVRN, CA6, CTSB, KCNJ13, SLC5A1, INPP5B, CD44, IGF2, PTGR1, ESRRA, WARS2, PLAUR, FCGR2A, KCNN2, GJB3, TXNDC12, KIF1A, SLC6A11, IL23A, SCN4B, MMP11, DHFR, RAN, COX7C, ADORA2A, TLR4, CAMK1D, EPHX1, CKM, USP1, KCNJ12, KCNC4, APOH, PSMB4, IPO13, CAT, SCN7A, CX3CR1, AANAT, PRKACB, KCNJ6, GDF2, LTC4S, ITK, PADI6, RRAS2, FLT4, OPRD1, BGLAP, ADORA3, GALR2, NAE1, RPS6KA1, NTRK3, BAZ2B, SLC15A3, SPARC, GJA5, SEC14L2, SNRPA, MRGPRX2, EGLN3, CCT3, RFK, SOAT2, PPP3CC, KCNK1, CHRNB2, CANT1, ACOX1, C5, CXCR6, SCPEP1, CD3D, PI4KA, SMPD4, TUBB2A, SGPL1, POLE3, CDK2, PLOD1, QDPR, GLUD1, ADRA1A, CTNS, PTPRE, RARG, KCNQ4, MVD, PKD2L1, ADRA1B, MMP23B, RPL15, GLYATL2, HSD17B2, ABCC3, IL12B, PSMD8, SCN1B, GATM, HTR1D, YARS1, RGS4, PI4KB, CHRM1, PCMT1, PRKAA1, HADHA, CD33, KCNE1, SLC16A1, SDSL, NSF, SLC12A7, TRPC7, UPP1, CTSS, CYP11A1, BRD3, TRPV4, FFAR3, RDX, PRKCQ, PIK3C2A, GJB7, PNMT, ADD1, GOT2, AMACR, MCHR2, EGLN1, PTGFR, PDXK, CACNA1D, TRPM1, PRKAB1, CHRNA9, PSMD3, TUBB2B, SLC13A2, KLK6, CASP5, OGDH, PRLHR, SLC28A1, AOC3, RAD51, GAD1, SLC22A6, CCL2, GJC1, GLRA1, XBP1, UGT1A5, KCNC2, RRM2, PTGER3, PSMD7, SLC6A9, KCNK2, COXFA4L2, GLS, CD28, IFNAR1, ADRB1, NRP1, CYP4B1, CD3E, RAPGEF4, NCF4, ALDH1B1, SYT2, KCNK3, PTGDR, UNG, ESR1, DDIT4, CD3G, PYCR2, DDR2, ACADSB, APCS, S100A7, UGT1A10, FPR3, CETP, BAAT, LALBA, FMO3, PPP1R1B, IGF2R, HTR1E, GPT, BCAT1, DSCAM, FUBP1, GLRX2, MAPKAPK2, TUBA1B, COX6B1, LCMT2, PCSK1, AQP10, CD2, ALPG, DLAT, PRKCA, ARSA, CCNG1, NPR1, GABRG2, LRP1B, MCL1, KCNT2, SLC22A11, ISG20, SLC7A9, P4HTM, RABGGTB, ESR2, UGT1A7, PADI4, STAT5B, MGST3, GFUS, PSMB6, GJA9, LCN2, SH2B3, GFRA1, F2R, GLDC, FGF4, TLL2, CD55, MDM2, TRAPPC4, SLC5A3, MMP26, FADS2, PADI1, KRTAP5-3, AS3MT, KIF2C, PDK2, PSEN2, IL3, MAPK12, CHRNB1, RDH14, CNGA3, TYR, SULT2B1, GALK1, HLA-A, IDI1, KCNJ5, ARMS2, CYP26B1, SLC7A8, PTPN22, APOA1, GLUL, GPR3, PANX2, CYB5R3, IL1R1, CTSK, PDE4B, PRKCZ, KRT8, NAGLU, PLCL1, LCT, C1QB, LPAR3, CSNK1D, GM2A, SLC28A3, FOLH1, CHRNE, NISCH, SLC25A18, PRDX6, FOLR2, NMT2, DLL4, STAT4, COL1A1, SLC44A1, KCNA3, ARPC3, SRR, ACO2, HAPLN1, SCN3A, HGS, GJA8, HDAC5, SIRT3, FTCD, CHRM3, CKS1B, B3GAT1, SLC12A6, PKLR, CDH5, TNFRSF4, GPR83, POLA2, SERPINF2, GJA10, ACVR2A, TOP2B, RPL26L1, FASN, DAO, BST1, VEGFB, PBK, DHCR7, ITGB3, STK39, TST, GDNF, MMP13, GRIK5, SLC5A8, NDUFB8, SLC22A3, CSF3, NMNAT1, CTSD, CSF1R, LCTL, KAT2A, CYP4A11, IL1RN, RET, HDAC1, NT5M, PIM3, KCNK6, FADS1, FCGR1A, UBB, CXCL12, ASRGL1, FFAR4, CA5A, CRP, HDC, BLK, CNR2, MAP3K1, IL4, SIGLEC7, GIPR, KCNK4, P4HB, SLC39A14, P4HA2, CPT1A, CALCA, PROKR1, TNFSF13, GNAT1, LIPF, NPPB, OPLAH, GBP6, DBH, SIRT4, C4A, EIF2AK3, RPL3, GPR84, CCR2, ALDH1A2, KCNH3, HSPA5, CSNK1G1, PPARG, MADD, KCNH7, TARS1, GNRH1, F5, RPSA, CHD1, CTSF, CAST, GRM6, PIGF, UQCR10, SERPING1, CS, FAAH, KIR3DL3, ALDH1A1, SMYD3, ATF1, SLC47A1, ACE, CA11, SRD5A1, EIF4EBP2, NR1I2, UQCRC1, LIG1, GRIA1, PDCD4, LAP3, RSF1, RAB8B, EIF5A, SLC12A2, ATP8A1, KCNA2, ACAT2, CAMK1G, HLA-DRB5, GLTP, SLC6A3, SETD4, CASR, CYP2B6, ANG, IL25, NAIP, AURKB, SCLY, DDC, H6PD, HNMT, PPIF, UQCRFS1, TNFRSF25, PTGES3, PTMA, CCR7, FMO2, HTR1A, RDH5, TLR9, ARL3, PDXP, NADSYN1, TPP1, SELL, CA4, EPX, MTNR1B, CACNG2, F2RL1, CRYZ, RND3, DDX6, PSMD11, XRCC4, F3, PNLIP, AMY1A, CHRNG, PPP2CB, SLC29A2, HIF1AN, CAMK2A, PIK3R3, SLC25A10, BTRC, PPP3R1, PSMD4, BIRC2, PAM, NDUFS4, KCNC1, MRGPRD, RFC1, RPL10L, KARS1, SLC3A1, CACNB3, RYR3, UAP1, PRKAA2, RNASE4, PLA2G2A, CEACAM1, MMP21, DRD2, ALDH3A2, P2RX3, BMP10, CHRM5, PGA3, IL6R, GPRC6A, P2RY6, SEMA4D, MAP3K8, ADCY2, FASLG, PPP3CB, GP6, PDGFB, ACAD8, RUNX1, RARB, RBMS3, KRT7, ADORA1, PMVK, OGFOD1, CMKLR1, SSTR1, TPPP, SMG6, ECHS1, GBA1, RNASE2, RGS2, SELE, RPL11, PKD1L3, SV2A, AK2, APOB, HSD3B2, ESRRG, ADSS2, UGT1A1, RSL24D1, CA12, GPR75, PRDX5, MAP2K3, B4GALT1, IMPDH2, PANX3, PARP1, GSR, SLC38A1, BLMH, KCNJ4, TMEM43, PAFAH1B3, PTPRD, KIF11, LGSN, WWOX, GFRA2, PLCD1, CAMK4, UBE2D2, KCNMB1, IL2RA, JAK1, SLC5A4, ST14, MBLAC2, CYTH2, S100A2, PLA2G3, ANXA2, PIK3R1, UTS2R, GRID1, S100A11, CTSG, C1QBP, IFNB1, LGR6, PKN2, MS4A1, SBF2, CKMT1A, IL2RB, GABRR2, ROCK2, RPIA, CASP7, PSMB5, F13A1, NOS1AP, CATSPER1, APOA5, RPL8, CRHR1, NT5E, PGA5, NAPRT, GPR32, MR1, TNNC1, HRH2, MDH1, CDO1, TNC, PLA2G5, ALDH2, PPP2R1A, SLC38A4, PPCDC, OXER1, SIRT2, FAH, SFTPD, GRB2, GRIN2D, PARK7, RHD, HSD17B6, GRM7, CXCR4, UQCRH, CCL5, ABI1, CCRL2, FYN, CTRB1, CYP2J2, ODC1, CPT2, CCL11, RPS6KA4, COX5B, ADRA2B, MCHR1, ROS1, CD52, HSD17B1, SLAMF7, ITGB4, NMUR2, RPL23, MTHFD2, DAGLA, NGFR, PPM1A, TGFB2, GRIK4, CCNE1, MTRR, GRIK1, PGM1, CACNA2D2, OR52E2, CACNB4, HMMR, SLC16A4, POLE2, SSTR2, EPHB2, HTRA1, LIPT1, PDE8A, RETSAT, ME3, PCBD1, GABRB2, CSRNP3, NT5C2, GRM2, NR1I3, PYCR1, AKT1S1, F12, SLC52A2, BDNF, RYR1, HINT1, CCL3, STAT1, IGF1, BRPF1, SORD, SLC19A3, DUSP6, RBP3, PIK3R5, PPP1CA, GCH1, KCNIP1, MPL, GSN, ALK, PTGS2, NDUFA10, IL9, CHUK, PRLR, RUSC1, TNFAIP6, IL7R, RPS6, KLC3, LARS2, ENG, ALAD, SLC1A5, PDE9A, CBR1, MCCC2, ABCA5, NCSTN, CLCA1, TNFRSF1B, CD80, BBOX1, AARS1, NPPA, ITGB5, ENO3, SLK, DLG4, DGAT2, IGFBP3, OXTR, VCP, NR1D2, P2RX1, IFNGR1, MAT2A, HSD11B2, NAGA, NCAM1, SUCLG1, ACBD4, AMY2A, B4GALT2, PVR, NFKBIA, CNTFR, SCN2B, CES2, TOP1MT, DDIT3, SOD2, PRKCD, MED1, MIP, GJA1, CATSPER2, GAST, MMP3, KCNH1, DCXR, LSS, SLC12A3, CHRNA7, CACNB1, PPP3R2, SLC2A4, PDK1, LTF, MMP20, IKBKE, PRMT6, CMPK1, IFNAR2, LGALS3, GSK3B, PTPRB, SCN8A, GLYATL1, CAMK2G, CHRNA2, SLC47A2, SCN2A, PRKCH, ERBB2, GPR17, BIRC6, WEE1, MAPK8IP1, S100A13, THRB, MAP3K2, ENPP1, SIAH1, PTS, ARG1, FOLR3, RDH13, APLNR, ERN1, CHST3, CYP1A2, DRD5, ITGA4, SLC2A1, KCNQ1, TRPM8, GABRA1, DNTT, MS4A2, SIRT1, B4GALT4, GALNT14, TRAPPC3, MSH3, MMP8, GPX7, PDE11A, CCND1, HLA-DQA1, NNMT, FGFR4, LRP1, MAP1A, CYP26C1, B2M, FDPS, IRAK4, DNMT3A, EDAR, NPR2, HTR1B, KRTAP5-2, GABRR3, TTK, CYP2C8, HTR4, CCKAR, PLCD3, PSMD14, PIK3C2B, LHCGR, NAGS, PML, PDE10A, TNFRSF13B, AQP9, CD276, GSTM4, NQO1, TRPM4, RAC2, PTGDR2, VCAN, CHRM4, INCENP, TNFRSF18, COMT, GART, TRAPPC1, EPM2AIP1, SHMT1, BDH1, UBASH3B, CYBA, CACNG1, ITGAV, CKMT2, ATP5F1C, ETNK2, PSME4, ISG15, NDUFS5, ITGA5, ASIC2, CXCR5, AQP7, HTR7, APRT, RAMP1, FSHR, PRODH, SLC16A8, KCNJ3, GSK3A, DPH5, UGT1A3, MB, GAD2, NR3C1, GALNS, BCAR1, UGT1A6, SCTR, SLC16A6, TIGD1, MAPK1, ITGB1, PSME3, TUBA1A, DHODH, HSF1, PDE4D, TNFRSF14, SLC1A1, SLCO2B1, RAB11A, PGD, CCR10, CALCB, HTR3A, CLCN6, HK1, SFTPA1, CALY, KYNU, MPI, HLA-DQB1, NEFM, TK2, GRK5, TGFBR3, IL18, ABCC2, VCAM1, FRK, ORM1, PIK3R6, SLC16A5, CERK, P2RY2, EPB41, XCR1, IL13, C1QA, STK17B, SCARB1, SPIRE2, IL10, TUBA3E, LGALS9, MIF, TYMP, PI4K2B, SPTLC1, MMAB, SCMH1, LGALS1, CYP2C9, PDCD1, PAH, PITPNA, LTB4R2, ARF6, MMP10, TRPM3, DCPS, ACY3, S1PR3, PVALB, CACNA1E, CSNK1E, PLG, FGF1, ADCY5, IPO7, UGDH, BIRC5, ABCG1, KCNMB4, RORB, HDAC7, GMDS, ATP4A, CYP17A1, ALOX5, SIK1, SHBG, POLR1G, DPYSL2, CYP19A1, PTGER2, FFAR1, GPR63, CLCNKB, PRKD2, MTF1, PNLIPRP2, PRSS3, MC1R, SCN4A, TXNRD1, GLDN, CDK7, TNFRSF9, BAG1, POLE, ACAT1, RXRG, AQP6, PSAT1, SLC19A1, LGALS7, BRDT, PSMA1, HBB, SLC9A1, COL2A1, ABCC8, ASGR2, ULK3, PSMB10, PLD2, PDE1A, S100A12, IFNL3, ARL1, SEPSECS, DCN, SST, ARF4, PRMT3, NOS2, TFF2, HSD11B1, PSMD5, CERKL, RXRA, MAPKAPK5, IL1B, VTN, RPL13, CASP8, ABCB11, PSMB2, PSMA2, APH1A, NOTCH2, NUBPL, SLC22A4, SLC2A5

Column: mmc2.xlsx-13_Hemi_del_exprs_signif_pairs-Supplementary_tabe_13_Hemi_del_expression_significant_pairs
Caption: Supplementary data 2
Genes (39): RBL2, TGFBR1, MEN1, FAS, XPA, VHL, EXT2, CDH1, MUTYH, BRCA1, SDHA, WNT5A, RECQL4, FANCA, TP53, BMPR2, MLH1, ATM, BMPR1A, SMAD4, SDHB, WT1, CDKN2A, PTEN, APC, CDKN1B, SMAD2, TGFBR2, XPC, CHEK1, NF2, CHEK2, SUFU, ERCC1, ERCC2, PTCH1, CTNNA1, DDB2, SDHD

Column: mmc2.xlsx-13_Hemi_del_exprs_signif_pairs-Unnamed_1
Caption: Supplementary data 2
Genes (535): GFRA1, SCGB3A1, CYP2E1, PTPRD, OPRM1, MMACHC, PLOD1, GABRD, SCN3B, KCNJ4, PI4KA, B4GALT2, PREP, CAMLG, CHRM4, GLDC, NMUR2, GJB7, KCND3, HTR1B, CAMK1D, GSK3A, ADRA1B, GJA4, NR3C1, TNFRSF14, PRKD2, LCMT2, MDM2, RPS6, HPN, PRLR, CYP2D6, DRD1, GJD4, KDM1A, BLVRB, PSMB2, TPH2, GBP6, PTPRB, SLC25A18, RPL13, MMAB, PRKACB, NDUFA2, SLC38A1, SCMH1, PPIF, PTDSS2, CS, HSPG2, CYB5R4, MKNK1, PDXP, MCCC2, SLC18A2, KIF1A, GABRA6, TERT, ECE1, SERPIND1, KLK6, FTL, MMP17, CD2, CAMK2G, AS3MT, KCNC2, LPAR3, CSNK1A1, PRLHR, HTR6, MAS1, LEPR, AMY2B, NRAS, ATP4A, TXNRD2, RAMP1, MCOLN3, CDK10, DPP8, RBP3, PSENEN, GLRA1, CYP26A1, CAPN10, PRKCZ, MTOR, EPHB2, DLAT, UQCR10, APOE, MYH14, SLC22A5, MTF1, PIK3R1, GJB3, CD47, KCNA3, PLEKHA4, SLK, ADD1, PPT1, QDPR, CAST, CYP2J2, PARP2, PPP2CA, AKR1A1, SLC1A2, GPI, SLC22A2, SLC1A1, CHAT, TUBA8, SAR1B, RPS6KA1, LDHAL6A, ARID5B, SUOX, PDE7B, PPP1R13L, KCNMA1, PCMT1, HMBS, PAFAH1B3, NDUFS3, ARL3, ATP5F1B, SIRT1, C1QA, SCN8A, IL10RB, NMT2, PRKCG, GRIA1, CCNG1, TPP1, TXNRD3, KIF2C, SLC9A1, ATP6V1A, AVPR1A, CYBA, GPT, ACAT2, NRG3, KLK7, TNFRSF4, SCARB1, RAB11A, H6PD, SLC12A2, ITPKC, PPIH, MAPK12, FAAH, PTPRE, KCNC3, SLC16A1, KCNK6, SLC1A3, IFNGR2, CBR1, PLA2G2A, GAD2, MC1R, TK2, NPFFR1, UROD, BCAR1, SGPL1, GSTM5, NPPA, GRIK2, APAF1, NDUFA10, SIRT3, CYP4B1, CDA, PYGL, ACAT1, TNFRSF18, AKT1S1, ROS1, ATP5F1C, AMACR, CSAD, SLC2A1, MAPK9, CALCA, SNX3, UGDH, MTHFR, SMPD1, PSMA5, MPL, SLC47A1, SSTR3, MAP2K3, TRAPPC1, ZEB1, CLCNKB, CSNK1G3, SPHK2, ADRB1, PDE4B, NR1H2, MAPK1, ARL1, BCL2L2, SDS, CRYZ, KCNJ14, MCHR2, ADCY5, AMD1, PGD, NDUFA12, CHST3, PSMD1, SLC38A2, LSS, KCNIP1, ANKK1, ABCC8, COX4I1, TGFBR3, RPL3, SPIRE2, SLC16A4, ABI1, AKR1C4, KCNQ4, BDNF, MVD, NMBR, CMPK1, FAH, GSTO2, LGR5, LIPE, SZRD1, SPECC1L, RDH13, FST, TUBE1, GRM6, AKR1C2, ATP1A1, EXTL2, VDAC2, RXFP3, SSTR1, AMY1A, NMNAT1, SIRT2, PVR, CACNG2, HTR1E, NOTCH4, CD44, CBL, ADM, PVALB, HSD17B4, PPP3CB, GPR3, MAPK8, LIG1, GSTM1, INPP5B, MIP, APRT, CALCB, SRD5A1, RTCB, CA11, SCN1B, RABGGTA, OXER1, LCK, C1QC, SLC25A22, JAK1, KCNA2, TOP1MT, RPL13A, CAT, PPARA, PDE4D, GRM1, CKM, PADI1, HSD17B6, MAP3K1, PDE8A, GALE, MADD, PSMD8, GNB1, TRAPPC6A, CPT2, EPHA2, AKR1C1, ME1, GPR88, EIF4E2, ATP2A2, SBF2, NDUFA3, BTRC, PSMB10, HTR1D, TRAPPC3, MB, SKP1, SLC2A5, MYH7, KCNJ11, CAPNS1, ACVR1B, PPP2R1A, THNSL1, MAPK7, DDAH1, MSH3, RSL24D1, LRP1, ABCA4, YARS1, XRCC1, TOMM40, NDUFS4, TNK2, MMP23B, SLC6A9, C1QB, GALNS, UQCRH, HTR4, SCLY, GPR63, MAP3K7, PGM1, GABRB2, TXNRD1, BCR, TNFRSF8, PADI2, RARG, POLK, PANX1, GLS2, VCAM1, GABBR1, MAP1A, NCAM1, KCNK4, PLEKHA1, CACNA1I, GCSH, DUSP6, SLC16A7, PDE1B, CACNB2, KCNQ5, PRMT6, HK1, GSTM4, NDST1, EIF4EBP2, ARVCF, NPY4R, PARK7, HTR7, LIAS, TAFA5, ACADSB, INS, SLC6A7, HRH2, ALDH4A1, SLC6A5, CCKBR, MPI, HIF1AN, RRAS2, COX6B1, PLA2G5, SGPP1, RPL11, SULT2B1, IPO7, ADAM10, HDAC4, KRTAP5-2, ISG15, MVK, CCNE1, CEACAM1, CANX, PGGT1B, RABGGTB, TSPO, MAPT, LTC4S, DIO1, PTGIR, CLCNKA, CHUK, APOC1, KCNA4, NDUFB8, NEK2, CYB5R2, GRK5, SFTPD, PKN2, CASP9, DMPK, EGLN2, AURKC, HDAC1, VAMP2, PSMB5, HTRA1, HMGCL, DHRS3, GCAT, CYP17A1, SLIT1, BCAT2, F3, COX7A1, CAMK2A, CD37, IDI1, GSTM3, RPSA, IGF2R, NDUFS5, SLC1A5, TUB, GLUD1, SLC36A1, SNRPA, PLAUR, PIK3C2A, ARL5B, CUBN, SPG7, TRPM4, USP1, AK2, RSF1, NRP1, CNR1, APH1B, KCNC4, IVD, EPN1, GSTM2, DPYD, TXNDC12, AKR1C3, GP6, CLCN6, LPA, SDSL, CSF3R, SIGLEC7, KCNN4, NDUFA6, ELOVL4, NGF, NPM1, PIK3CD, AMY2A, GSK3B, DGKD, DPH5, TACSTD2, KCNC1, PPM1A, AXL, FFAR1, CDC42, NR1H3, OAT, CA12, CD52, S1PR1, HINT1, SLC1A7, PLA2G6, WARS2, SLC7A4, MCHR1, GOT1, GABRA1, MBLAC2, GRID1, HDAC10, CALY, KCNJ12, DHCR7, CCR6, MAPK11, ASIC1, AQP6, PAH, ACO2, TNFRSF25, ACADM, ALDH3A1, PTGER3, JUN, PTPN22, RYR1, VEGFB, GCLM, GABRG2, DAO, PDE3B, PRMT1, SLC5A4, PHGDH, GJA9, KDM6B, PCSK9, ANXA11, PICK1
